Gene lists read by software from the paper's tables and supplementary files (Rummagene). Names were converted to human gene symbols, whatever the organism studied; row order is not kept.

Genes (13): CCL2 IL27 IL18 IL22 CCL3 IL10 CCL7 CCL4 CXCL10 IL13 IL15 CXCL2 IL6
Column: vaccines-09-01346.nxml--Inflammatory_Marker
Caption: from mice vaccinated with both doses of 45 µg CoV-RBD121-NP or that received vehicle (**Table 3**)  Differences in inflammatory markers in lung homogenates from mice in the vehicle and 45 µg CoV-RBD121-NP groups after SARS-CoV-2 challenge at death or experiment end. Statistical differences were determined by one-way ANOVA with Tukey’s post hoc test. Vehicle group, n = 7; CoV-RBD121-NP 45 µg, n = 10MCP-3IL-6CCL2IP-10IL-12p70IL-18CCL3TNF-αCCL4IL-10GM-CSFMIP-2aIL-13IL-27IL-22IL-15

Paper: PMC8618284
